Source: Rummagene, which extracts columns of genes from supplementary tables. Genes are given as human symbols even where the study used another organism, and not in the table's order.

Genes (6): CD19, CD274, COL1A1, PDPN, CD4, AIF1
Column: mmc1.pdf-0-Antibody_target

Paper: PMC11519557
